Paper: PMC7260207
Gene lists read by software from the paper's tables and supplementary files (Rummagene). Names were converted to human gene symbols, whatever the organism studied; row order is not kept.

Column: 41389_2020_243_MOESM4_ESM.xlsx-Top_25_up_or_down_genes-2000-2020_QIAGEN_All_rights_reserved; 41389_2020_243_MOESM4_ESM.xlsx-Top_25_up_or_down_genes-Unnamed_2
Caption: of which 99 genes were upregulated and 68 genes were downregulated (Fig. 6a and **Supplementary Table**)  Supplemental Table
Genes (41): ABHD17A, ANKRD42, ASIC3, BTBD8, BUD13, C2orf81, CD300LF, CDK19, CENPQ, CNGB1, CNTN2, CYFIP2, DBF4B, FAM163A, FAM3D, FANCG, FATE1, GALR3, HAUS8, HSH2D, HTRA4, KRT40, MAP4K2, PAQR4, PAXBP1, PLAG1, RFESD, RGS2, SIAH3, SLC35F3, SLC7A7, SLITRK4, STX3, TGFA, TIGD7, VPS54, WDR27, ZNF175, ZNF35, ZNF682, ZNF773
